Source: Rummagene, which extracts columns of genes from supplementary tables. Genes are given as human symbols even where the study used another organism, and not in the table's order.

Genes (2048): RPS3A, NOP58, MRPL47, CCN1, RPL24, GSPT2, PLCB3, APBA1, SMC4, PTPN2, MCC, MAPK1, RPS12, MAX, MECP2, TRPC1, CDH1, STX12, PPME1, TUBA4A, COPS6, MRPL35, ITGB4, EIF4G1, ASF1A, GPSM2, POU2F1, PSMC5, BCAR1, NOLC1, MYL6, KAT2B, CDC23, ACTB, EDC4, LIN9, CWC15, XRN1, SF3B3, NFKBIA, ITGA1, RUVBL2, GTF2E2, DAG1, PPP2R2A, APC, RPL8, NR3C1, AP1G1, DHX38, ADAM9, MRPS15, TRAP1, SRSF11, INCENP, PPP1R10, GLG1, POLR2I, ISY1, MTREX, RPS27, ELP2, ETF1, SRCAP, MRPL39, BCL10, SEC16A, CCNE1, SIAH1, TIMP1, AKAP12, DPM3, U2SURP, PCGF1, SPTLC2, VTI1B, PTPRB, MRPS34, CAPRIN1, PTCH1, FOS, LAMB2, FCER2, PSMG3, LACTB, RPL19, EIF3J, ZCCHC8, TFPI, PPP1R13B, ACTR3, PPP2CA, GTF3C5, PIGK, CCND2, PSMC1, MAP3K7, SUDS3, KAT5, PIGT, RO60, ATF7IP2, RAD9A, RPP21, PMS1, MRPS12, POLR2E, LIN37, CACYBP, NCKAP1, L3MBTL2, NXF1, TOMM40, NUMB, KSR1, CHD8, PSMD9, COPS5, PRUNE1, LYN, SKIC3, ERCC2, RPA3, COG3, IFI35, NOP56, EGLN1, FANCB, TSC1, CKS1B, SLC3A2, BRCC3, RAB11A, KAT8, PRKDC, PHF20, EIF3M, RBBP5, PRPF8, CDKN2A, MORF4L2, FANCG, PTK2B, CAPZA1, AP1M2, EXOSC8, PPP1CC, VAMP8, MMP14, PRKCZ, ARPC4, CAMK2A, MRPL22, XRCC4, F7, XRN2, RPL9, BSG, ORC1, WBP11, HIP1R, GSK3B, GATAD2B, RELA, USP2, COG6, UFD1, GTF3C1, RPS3, ARID4A, SND1, ACTG2, COPS2, WASF2, SIRT1, RBM15, RPL37A, GEMIN4, RPL7, YAF2, MRPS30, PSMB5, CHMP2A, ACD, NRAS, ZC3HC1, LAMA3, DPF2, POLR2B, H1-10, AP1AR, IARS1, CHMP2B, MTA1, LRP1, WIPF1, VPS11, PLXNA4, VPS25, TUBG1, PIK3R1, RPLP2, CTTN, HDGF, SMC2, POLR1G, LRRK2, BANF1, RPL35, SEPTIN11, ARID1A, CD47, MED4, LIN54, SUCLA2, HIPK2, TSEN54, HNRNPR, DLG1, MRPL15, TSEN34, BAZ2A, MYL12A, KTN1, BUB3, BLOC1S1, MRPS7, IRF9, FLT4, MRPS25, VEGFC, STON2, RNF20, SNRNP35, ARHGAP10, GTF3C2, HSPA4, DHX35, RBX1, DDX1, ESR1, ING5, SEL1L, MED11, PKD1, NCAPD2, MRPS31, TCF3, RPA1, RFC2, AHR, MRPL30, BCL6, CWC27, USP1, TADA3, MRPL17, LAMA4, YES1, MTOR, RNF40, EGLN3, NOSTRIN, DNMT1, ZNF217, MRPL32, SUCLG1, BCCIP, GINS3, GPS2, BACH1, RINT1, USP39, CAPZB, CFTR, FIS1, DDX41, TSHZ3, ITGAV, IGF2BP1, ITPR3, SRP14, TNKS, RALY, LIN52, AKT1, CTR9, IRS1, CSNK2A2, RARS1, NCOA3, SMU1, DDX23, ERCC8, TCOF1, GLMN, RSL1D1, CCNY, EZH2, SMC1A, ANKRD28, ZMYM3, MRPS11, PEX26, ATM, ATXN7, KRAS, GUCY1A2, ELP4, HDLBP, HNRNPA2B1, GNAQ, MRPL38, NUP43, MARK2, SPTLC1, ATP5F1E, SYF2, FEN1, CLP1, STT3B, ITCH, CD19, KANSL1, GRB2, TAF10, CD9, ITGB5, MRPL9, MAEA, BCOR, MAPKAP1, EIF3H, NME1, NEIL1, TADA2A, NPM1, PRPF19, EIF2S2, MRPS6, SUV39H1, CENPM, TAF1B, AEBP2, MAGOH, PSMB4, PSMC4, CENPK, F11R, G3BP1, IMP3, DYNC1H1, MPHOSPH10, PDCD2, TIAM1, XIAP, CITED4, PIK3C3, THOC6, BLNK, SNX4, RPS28, RAD21, VDR, NUF2, ACTL6B, HUS1, ITGB8, CRADD, LGALS1, CTCF, HGS, MRPS5, PTCD3, GTF2H5, GEMIN5, TAF15, MED20, VASP, FCGR1A, VCAM1, PPM1G, ATR, RPS18, CECR2, BFAR, INO80C, LMNA, CUL5, TUBG2, CCNK, DHX9, SRSF5, TRAK2, PSMD11, NAA15, PARK7, MRPL18, CD63, KLF10, CHTF18, AP1S1, NCAPD3, PRIM1, FBXO11, H2AX, GTF2B, ACTL6A, STAP1, PLXNA3, TUSC3, PPP2R1A, COPS7A, RBBP8, ING3, INO80B, MRPS17, FBXW8, MLST8, DYSF, RBM25, SPOP, SHCBP1, COL18A1, TDP1, EXOSC4, TLE2, COG8, CRY1, GSPT1, PMS2, SNAPIN, ITGA5, DAXX, PML, MYBBP1A, NCOR2, PSME1, PHC3, CPSF6, MED22, LLGL2, FURIN, DCP1A, KARS1, ATP5F1A, EMD, SF3B4, KGD4, RB1, CASP9, SFI1, RPL10, STAG1, SMARCC2, SEC61B, INO80, NDUFAF1, PFN1, CSTF2, UBA2, COG7, PRKAR2A, CHEK2, CCNT2, PSMA4, MAP2K1, CHMP3, KDM4A, CCAR1, MED24, NFKB2, PPP1R12A, PDCD7, TACC3, CHMP5, RPP40, MAPK10, PPP3CA, THBS1, ORC3, TFDP1, POLR2L, RBM17, PPIH, TIMM17B, TLE6, NBN, ZEB2, CHMP4B, SCMH1, ACTR8, DEK, ACAD8, PSMB3, CD28, ZNF516, EPC2, THOC1, SAP130, BPTF, SPI1, RPN2, MRPS33, RPTOR, SRSF1, POLB, RBL2, ILF2, VPS26B, SUPT5H, FYN, LAS1L, ORC5, PSMD13, RPL4, AURKA, RPL10A, RING1, CSTF1, NOS1, SEMA3A, TXNL4A, ADAM8, VBP1, PIK3CA, KLK3, INO80D, ELOB, AP3B1, TAF5L, PPP4R2, AP1M1, SRI, PFDN1, PXN, IGFBP3, ARHGEF6, CITED1, LCOR, SNAP25, CCNA2, PLD1, CD53, ARPC2, RBM8A, PSME2, PRPF18, DARS1, BAG5, EIF3D, MATR3, TUBGCP3, DRAP1, H1-3, ACTR5, MSH6, RPS15A, MGA, CDKN1A, DDB2, LCK, YWHAZ, PSMG1, PCNT, RFC5, EIF3F, RPS15, SPTLC3, PTK2, MRPL12, CPSF4, SMARCE1, SUZ12, MEMO1, ASB1, TGFBR1, MFAP1, NCSTN, RAD52, PNKP, UBA52, C1QBP, AURKB, MED30, KIF11, LMO2, SF3A2, ATP5F1C, INO80E, TXLNA, STAM2, SCYL2, ZFYVE9, RPL23, EPHA2, SNRNP200, NUP93, POLE, FANCD2, ICAM4, PLCG1, GUCY1A1, CBX5, MRPL2, ASB2, SET, WTAP, CD2AP, EEF1A1, MRPL55, CRMP1, EEF1E1, SPAG9, MRPL3, YWHAG, HUWE1, CARM1, MRPL36, RALBP1, ATP5PD, CRB1, TARBP2, CHERP, ABRAXAS1, ING1, MRPL23, INTS10, RPL13, UPF2, LEO1, GPAA1, CLPX, AQR, HNRNPF, POP7, N4BP2, ILF3, POU2AF1, FHL3, PPP6R1, PIGU, ADAM15, MSL2, RPL36A, INSR, ATP5MF, RPS19, DHX16, MED12, ITPR1, AIMP1, PHF5A, LIG4, MKLN1, CASP8, LGALS3, SETD1B, SETD1A, ST13, HESX1, CPSF7, ATP5MC1, SMURF2, NUP133, TIMM50, MDC1, GEMIN6, HSPA5, MRPS22, VCL, TUBB1, PIGS, MRPL52, MRPL40, DDX42, ITGA2, SMARCA2, NFKB1, LSM6, RPL36, POLE3, SNX6, XPO1, EBNA1BP2, PCF11, E2F1, MED16, TRAF7, PRDX1, BRK1, CRY2, TANK, LMO4, CDC27, SRPK1, PSMA6, TBL1X, CLPP, ATP5F1D, APBB1, NKX3-1, TRAF6, GIT1, TRIM33, EXOSC7, HMGB2, ERCC4, RMND5A, MED9, TRIR, NEDD9, PROSER1, DNMT3B, SNRPA1, PPM1D, SMARCB1, CIRBP, ITGA11, CFL1, POLE2, RSL24D1, MRPS26, FOXO1, COPS7B, SRRM1, PWP1, SNRPB, RPL37, HSPD1, BMP2, HSF2, EZR, ATP5MG, MNAT1, MRPS27, DAP3, RAN, ASCC1, NDUFA1, GTF2F2, CCNF, MRPL41, EIF3B, VTI1A, MED10, SYVN1, EFTUD2, MLH1, SGCE, GJB3, FHL1, ENTPD1, MRPS23, ITGA2B, ACTA2, ZRANB2, ABI1, SNX2, SKP2, CCND3, CD151, GP1BA, SNRPA, ACIN1, MRPS28, P2RY2, PRMT5, PIK3R4, MRPS14, ITGA6, LIN7C, NAPB, PSMC2, XRCC6, BRPF1, UBE2E1, APH1B, PACS1, ITGAM, POP4, LMNB1, FGF2, GNB3, SRRM2, KPNA2, PPP2R5A, NUP160, MCM4, NDUFS7, ARID2, REST, CPSF2, EP300, XRCC1, CHD4, NCOA6, NHEJ1, OXSR1, TOE1, PLCG2, SVIL, TLN1, ERCC3, MMP9, CDC40, PFDN5, RHOA, TAF13, CBX2, AP3S1, RNF2, MRPL51, YWHAQ, ZMAT5, PSMD12, RPL3, LYAR, CDC5L, USP9X, SEMA4A, DSCC1, RPL12, VPS72, POLR2H, ZNF281, E2F6, MRE11, COL1A1, GNB2, MED23, SERPINA1, PEX6, EIF6, WDR83, TAF1A, GADD45G, SH3GL3, KDR, IL6ST, PINK1, SFN, ELP3, SNRNP27, TUBB, NCOA1, SOS1, POLD2, MSL3, SUPT6H, PSMB2, WDR5, INTS8, POU2F2, CNN3, SUPT7L, MXI1, CWC22, PHAX, OPA1, SPC24, SMNDC1, FBL, FAU, APEX1, TNFRSF1A, FANCE, MAGT1, ADRB1, BLOC1S2, YEATS4, CBFB, PSMB6, NCOR1, NCAPH2, RFC1, MYO1E, SMAD2, NFYA, MTIF2, BACE1, MAD2L1, SMG1, MRPS21, DNAJC8, SKI, MAP2K2, VPS36, NFKBIB, LSM2, STX1A, RPL14, WNK1, PSMD5, PSMD7, APBB1IP, POLE4, ZCRB1, RIGI, PSME3, MRPS2, TUBGCP2, VAMP4, ING4, CTNNA1, LAMTOR3, PARP1, DNAJC14, BABAM2, SEPTIN7, MPHOSPH8, DET1, KAT7, DGCR8, ZRSR2, SERPIND1, DPY30, MRPL54, TNC, CENPH, NDUFB6, BCL2L1, PFDN2, CHMP1B, RPS21, MYBL2, MTA2, MKNK1, CITED2, DDX21, CDK19, CIB1, PLXNA2, DDOST, SRXN1, CDT1, PPP1CB, MRPS10, MED8, TAB3, VAMP2, NR3C2, ITGA9, MRPS18C, TAF4B, ACTN1, CHRAC1, MRPL21, ASB6, AR, TIMM10, SEPTIN8, AP3B2, GNAI1, AP1B1, POLH, SPP1, PUF60, KIF4A, CDC34, TFAP2A, RPL30, SMC3, POP5, ERH, APH1A, TFIP11, CAND1, SH3RF1, RPS24, PAF1, CDK1, EXOSC1, MTA3, TJP1, NMI, PRPF40A, SEC13, CDYL, MBD3, KIF23, RFC3, ELMO1, RPSA, FANCC, DDX39A, LUC7L3, ORC2, KEAP1, FHL2, CS, YWHAH, SLU7, MAML1, COPB2, GTF2H3, BLOC1S3, RPL18, ANAPC2, RPS23, HRAS, MRPL46, SMAD3, PSMA3, RPL27A, ASAP1, FANCL, PSMA1, PRKACA, NCOA2, IGF1, SF3B2, PALS1, MGAM, RPS11, PTBP1, SCAF8, STAT6, RBMX, SYK, RPL32, SNRPC, PPP2CB, GALNS, POLD3, SSB, CENPO, DDX46, VCP, ANKRD11, EHMT2, TRAF3, CDCA8, VDAC1, MRPL28, PDCD4, SNRNP25, TUBA1C, COL4A3, CENPL, THRB, SOX2, PI4KA, VAMP1, VHL, SOCS3, WAS, BMI1, TAB2, CPSF1, MED15, RYBP, TAF9B, PCNA, PLXNA1, RABEP2, ADAM23, CHMP1A, E2F5, P4HA1, CDC37, SMARCD2, RPL13A, IKBKB, PSENEN, HPS6, CASP10, MED19, STX7, TIMM17A, INTS7, E2F4, CUL3, NAP1L1, UBQLN2, DNTTIP2, ITGB6, SNUPN, ILK, BUD31, MED17, EXOSC5, COG4, TNIP1, MRPL1, EIF2S1, HPS3, SNRNP70, SAE1, RAB9A, CUL4A, MYC, AP3M2, AHNAK, EDC3, HNRNPM, MLLT1, MRPL34, CREB1, RPL17, DTNBP1, TP53, PIAS3, TGFBR2, GNPAT, CSNK2B, STX16, HDAC3, JUND, GNA11, MCM7, ATP5PF, COPS3, GTF2H1, SMARCD3, TRIP4, DCLRE1C, ATRX, APAF1, MAP2K4, RACGAP1, BCL3, MED1, POLA1, JUN, ERAP1, TOP2A, TCF7L2, TRA2B, CPLX3, CCNT1, MRPL14, HPS5, PDRG1, GTF3A, RNPS1, EWSR1, MED6, MICAL1, NONO, ARPC1B, SRSF9, TACC1, HCFC1, EIF4E, EPRS1, BIRC5, SFPQ, MED13, HAT1, MRPS18B, EGFR, SMARCA4, JUP, RPL5, RPS4Y1, CDC16, CD2BP2, CENPA, SKIC2, PPP4C, SPTAN1, PRP4K, STX3, MOCS2, EIF3I, LAMA5, EXOSC2, PLCB1, THRAP3, CTBP1, CDK9, AKAP8L, POLR2F, TERF2IP, BRIX1, SNRPG, EIF3E, ERAP2, AXIN1, COL6A3, TGFBI, BAZ1A, VPS29, CTBP2, MOV10, SMARCA5, THOC3, CUL2, HNRNPC, THOC5, TIMM23, FBXW11, PNN, MS4A1, LAMB1, RPS2, TAF1C, CHAD, THOC7, NFYB, BIRC2, LSM7, NDUFA6, SF3B5, TERF1, RPL29, VPS18, SF3B1, RBPJ, TCL1A, PEX1, CHUK, EED, CDK8, ATP5PO, NRP1, EIF4A3, HNRNPUL1, POLR1E, MAP2K5, PRKRIP1, MRPL43, PRPF6, DDX20, CHAF1A, ARHGAP17, ORC4, PSMD6, CDK12, RPL34, NECAB3, FKBP8, STAT1, INTS12, CBX8, ELP1, CTSG, MEN1, PHF21B, PLAUR, EVI5, PBRM1, EIF2S3, AKAP9, MAP3K8, YWHAB, ARHGEF7, PPP6R2, APP, AKAP1, DLL4, GTF2A1, PTGES3, TADA1, TOR1A, RPS4X, PPP6C, ETS2, FOXG1, MED18, VPS37C, NUP98, PELP1, CBL, RPL18A, MCM3, FARP2, TAF6L, HEY2, A2M, MACROH2A2, OS9, ITGA10, RBL1, TUBA1A, MRPL16, CDK5, LSM3, MXD1, GJB6, DDX6, NOTCH1, MALT1, MEAF6, CSTF3, SRRT, NHERF1, MCM6, MYCBP, SPEN, TARDBP, TLE3, ACTG1, RICTOR, SMARCC1, LATS1, EAF2, HNRNPU, NCAPG, CHAF1B, STRAP, UBE2V1, CDC20, COPS4, MED21, GNA14, TAL1, SMAD9, PSMD2, UBE3A, SNRPD2, ASB7, RPL15, FOXO4, TRADD, HSPA8, MED27, PARN, LIG3, PRKCI, UTRN, EP400, CCNH, ARMC8, PSMC6, AP3D1, PSMB7, MRPL33, SETDB1, ATF7IP, AMOTL2, GTF2E1, HNRNPH1, AKAP5, BRPF3, LUC7L2, MAP3K3, CKAP5, SCAMP3, RAD50, MED29, CAPZA2, DNTT, EIF3G, RPL35A, CUL7, LAMTOR2, AIFM1, MRPL13, GSN, BRD4, ITGB1, LSM5, RAD1, ARRB2, SNF8, EXOSC9, INTS3, RUNX1, LAMC1, MRPL10, HNRNPA3, HIF1A, TOP2B, NUMA1, RPL39, PTPN11, RPS20, MORF4L1, BUB1B, PIK3C2A, RELB, ECSIT, LMO7, CALM1, CYCS, IGF2R, INTS9, SP1, PFDN6, INTS5, NCBP2, KDM1A, RIN1, PARD3, RPS13, DHX8, LARS1, ASF1B, DMAP1, JAK1, TRAF2, TBKBP1, URI1, NEU1, DIXDC1, EXOSC3, RMI1, RANBP9, PPWD1, GEMIN2, HMG20B, SIN3A, NEIL2, PLIN3, RAB5A, ATG16L1, LDB1, BRD8, CABIN1, MRPL44, THBS2, PDIA3, KPNA3, TCF4, GAPDH, AP1G2, SRC, CDK6, AP3S2, STX6, UBAC1, FRG1, CFLAR, CRK, ESS2, CBLB, PPIA, BLM, NFKBIE, RAPGEF1, PRPF31, GPATCH1, EXO1, U2AF2, UBQLN1, PPIL2, ASCC3, PPP1CA, ACTR6, VPS26A, SAP18, ARPC5, GNL3, FHL5, EIF3L, PIK3C2B, ZNHIT1, SH3KBP1, RPA2, ITGB3, STX4, MRPS18A, RPLP1, SHC1, SNW1, DROSHA, SEH1L, FADD, MED26, PPP6R3, TRIM28, SKP1, TUBA1B, SIN3B, NUP37, RAP1A, PRKACB, ANAPC7, SNRPF, RANBP1, MRPL4, CDK2, TAF1, RPL41, SNRPD1, MCM2, SNRNP48, CBX4, NDUFS3, NDC80, VPS39, PABPC1, FBXW2, AIMP2, ZW10, COG1, WRN, AP1S3, TBK1, ACTR2, SUPT16H, GTF2F1, NUDT21, IGFALS, COMMD1, EEF2, DLL1, TOP3A, TAF11, RPS10, SNRPB2, LAT, PRIM2, TAF3, CHMP4A, TUFM, POLR1B, RPS14, ITGB2, MED28, AGPS, HSP90AB1, RPL31, NFE2L2, RBM39, HSP90AA1, HNRNPK, CCN2, PATJ, TBL1XR1, SUB1, IGF2BP3, XAB2, WDR11, RNF123, PARVB, FANCF, MRPS35, FBXW7, GADD45B, AP1S2, RPL28, XPA, RPL6, CKB, TGFB3, RPL27, BRCA1, EEA1, MAPK3, CDC6, SIKE1, DLL3, BRMS1, FBXL3, BRMS1L, RPL23A, SCRIB, PIN1, ACTN4, TBP, PDE4D, ITK, KAT6B, CDK4, ERCC1, MED25, ZC3H13, FBXO31, IQGAP2, MRPS24, SMAD4, TAF6, STAG2, TAB1, INTS1, PRPF4, H2AZ1, PRPF3, ARNT, VAMP7, FKBPL, CLTC, INTS11, RPS8, JAM2, MRPS9, POLD1, APPL1, PPP2R1B, RBM28, YBX1, LSM11, BCL2, NFYC, RPP14, WSB1, TEX10, MRPL50, ADAR, PSEN2, MRPS16, NEDD8, ASH2L, EGR1, CHMP6, COIL, GNB4, DCP2, VAV1, PSMD10, SMARCA1, PAXIP1, FUS, EIF3K, SPC25, POLR2J, CCND1, MAP3K14, F3, KHDRBS1, COG5, TBL3, TAF4, HEXIM1, GTF3C4, DERL2, DIS3, YWHAE, SNCA, BUD13, TFRC, PSEN1, SKIL, BEX2, SERPINA3, RCOR3, RPS6, TGFB1, TLE1, RARA, BRCA2, TIMM9, MCM5, MED7, CPSF3, TCERG1, CD81, RPS9, SLC7A8, EHMT1, IMP4, PSMG4, STT3A, TACC2, DHX30, MRPL37, ELANE, MRPL45, TINF2, MYH9, FGFR2, CTNNBL1, ERBB2, LSM4, ARPC3, TP53BP1, VPS35, TRIM27, UPF1, ARHGEF25, SNAP23, UIMC1, PSMA7, CRNKL1, ANAPC4, VTN, ATP5ME, MPDZ, DOCK1, ANAPC5, HDAC6, SUPT3H, HIRA, RBM22, MPP3, STAT3, GNB1, ARID4B, PDXK, ANAPC10, TSEN15, CASC3, STAT2, CASK, FAS, EPN1, FIP1L1, RPL26, POLA2, PPIL1, CAP1, CTSA, LSM10, NCAPH, BAK1, MACROH2A1, SVIP, VEGFA, PRKN, TRIM23, HNRNPA1, RASAL2, POLR2D, HDAC2, SLC25A5, SRSF3, NOS3, LENG8, UBE2V2, VANGL2, INTS2, SYNCRIP, YY1, GCA, RPP25, SCAMP1, HMGB1, SUPT4H1, PRMT1, RABEP1, GEMIN7, ATRIP, NUCLEOLIN, ARID1B, FKBP5, RPP38, DHX15, AMOT, NUP107, RPL22, API5, RPS26, XPO5, CDH5, PAPOLA, SLC7A5, TOR1B, PSMB1, SCYL1, RFC4, USP33, KDM2B, TOMM20, CREBBP, BAZ1B, RAD17, IKBKE, TNIP2, POLR2G, DICER1, PSMG2, POLR1D, MPP7, RAC1, RXRB, GTF2I, SEMA6D, CCNB1, PARD6G, TAF7, CARD11, ITGA4, STK38, ALYREF, TRAK1, GINS2, LIG1, LCP2, NCBP1, SAP30, STX11, IPO4, DPM2, MRPL19, DOCK2, PHC2, SMAD1, RPP30, MED14, SUCLG2, PHC1, POT1, DDX17, EXOSC6, DAD1, SEPTIN9, RPS7, SNRNP40, ADRB2, SNRPE, TSEN2, LSM1, RPL11, NFRKB, MRPL27, SRSF2, NEK9, CHRDL2, UBE2N, NDUFA9, RPL38, LLGL1, HMG20A, PLEKHM2, CENPB, MRPL49, COP1, BARD1, TLE4, U2AF1, SCG2, PARD6B, LEPR, GLB1, DDX5, IK, ING2, TRRAP, FNTB, DNM1L, EMILIN1, ELOC, RPL7A, NASP, AP2A1, ZEB1, ASCC2, PSMD8, NKX3-2, MBD1, AMOTL1, EIF3A, AP3M1, PSMD4, SF3A3, XRCC5, TRIM25, COPS8, POLR2A, INPP5K, PFDN4, PPIE, KDM6A, PCGF6, MSH2, MDM2, ESPL1, REL, RCOR1, BRF1, RSF1, TAF9, CSNK2A1, PSMC3, MRFAP1, THRA, BCAS2, CLDN1, FYB1, CDC73, MCM8, STX2, HNRNPL, CNKSR1, VPS28, RPS5, TERF2, SSRP1, AP2A2, ZBTB33, LIN7A, SMARCD1, PSMA5, EPS15, RPS27A, POP1, RPS25, FOSB, MAP3K5, MED13L, GPS1, MRPL48, INTS4, DERL1, PLRG1, POLR2K, COBLL1, ATP5F1B, ZMYM2, TIMM44, BTRC, CYFIP1, BRAF, MBD2, FOXO3, SRSF6, AZI2, RAF1, PPIL3, MSH3, CUL1, HTATSF1, FLOT2, MCRS1, GTF2H4, GATAD2A, NCAPG2, SYMPK, DDB1, PDGFRA, FANCA, IQGAP1, CPLX2, CTDP1, SENP3, DDX3X, LEMD3, VIRMA, IKBKG, KIF5B, MED31, CHMP4C, TOPBP1, CDC42, RNF7, PPARGC1A, GTF3C3, KAT2A, ANXA6, KAT6A, CORO2A, LRPPRC, PSMD14, ITGA7, PGAM5, CUL4B, STK39, ANAPC1, RREB1, EXOSC10, SRSF7, RXRA, POLR1A, GEMIN8, COG2, PRKCA, SERTAD1, EIF4G2, RUVBL1, MPRIP, HDAC1, RPS29, WDR77, GTF2H2, INTS6, UPF3A, SF1, TAF12, UPF3B, TAF5, PSMD3, ADAM12, TGM2, MRPL24, TUBB2B, MRPL11, SART1, P4HA3, CCNB2, GUCY1B1, ZFP91, POLD4, SNX1, SUMO1, PRKAR2B, RNPC3, CLNS1A, BRD1, ATP5PB, PSMD1, THOC2, RASA1, DPM1, FN1, EPC1, FBH1, RPS16, CDK7, KIN, KCNQ1, RBBP7, RBBP4, TOP1, CTNNB1, SKIC8, GTF2A2, PSMA2, CTNNAL1, GINS1, RAD51, RPLP0, CHD3, CCDC85B, CALR, CPLX1, SF3A1, RPAP1, OGT, PCSK4, CHEK1, TSC2, POLR2C, CENPI, HNF4A, SNRPD3, BZW1, SRSF4, EPAS1, TMEM50A, MRPL53, ORC6, SCAMP2, HTRA2, RPN1, VPS16, CAV1, CBX3, PHF21A, PARD6A, BDP1, ITGA3, P4HB, CCNC, MRPL20, TAF2, ZNF207, PCLAF, CDKN1B, TSG101, HDAC4, VAMP3, AMFR, WDR82, NUP85, GADD45A
Column: mmc4.xlsx-Transcriptomics-px

Genes (1596): MRPL3, MRPS22, GTF3C5, STAG1, DOCK2, PPP6R3, HDLBP, EEF2, MRPL46, RSL1D1, PSMG3, PSMB3, SMC4, HIP1R, PRPF8, AP1M2, SUDS3, NCOA6, MAX, MRPL22, POLR2C, VPS39, EIF3D, MYBBP1A, UBE2L3, RPL27A, DLG1, RPS27A, GNB1, PFDN5, RPL32, EIF3M, ARPC2, RPS28, FNTA, SRRT, CTNNB1, MRPL34, RPS4X, LCP2, CTNNBL1, CCNK, RPAP1, ASH2L, SRC, MPRIP, VCAM1, COPS6, RPL3, AKT1, PI4KA, THOC5, ITGA7, YWHAG, RUNX1, IRF9, PWP1, RMND5A, ACTR3, CUL3, OXSR1, SKIC2, SPC24, SPTLC1, STRAP, PDCD4, PRUNE1, MTREX, MAP3K4, MRPL11, TIMM9, TRIR, ABRAXAS1, SNRNP40, RPA1, RPS23, ACTL6A, GALNS, MRPL1, ESS2, SMARCA4, ERCC2, DGCR8, ERH, BRAF, SYVN1, DERL1, GPATCH1, ARHGAP17, MRPL55, PIK3C3, NUP98, KIF5B, AIMP2, PNKP, SLC7A5, APBB1IP, RIGI, CABIN1, SNRPG, CIRBP, PSMA5, DDX39A, CSNK2A2, SFPQ, MED1, PHAX, TERF2IP, ATP5F1B, MRPS27, PSMD4, PAWR, YWHAZ, GAPDH, STUB1, RPS3, ZNF281, PLRG1, RSF1, BPTF, CDK6, ARHGEF7, MBD2, FLOT2, MRPS10, SERPINA1, LSM7, GNL3, MALT1, HDGF, FKBP5, MYO1E, POLD2, SF1, DRAP1, BLOC1S3, TOMM20, ACIN1, PSMA3, MOV10, TRAF2, RNF2, MRPS25, PSMD5, PRKAR2B, IGF2R, RAP1A, DPY30, POLA1, RAC1, ARID2, POLB, GCA, ARID1B, MRPL45, NUMB, RBBP5, SRP14, SEC16A, TOP2A, PSMA4, PPP1CA, AP3B1, PTPN11, RAB11FIP1, KDM6A, BUD13, THRAP3, RHOT2, TRA2B, PSMB1, ITGA6, JUP, PALS1, SMARCA2, CARM1, MLLT1, PACS1, F10, EIF4G1, GATAD2A, OPA1, VCP, DPM1, GATAD2B, SNAP29, NUP93, COG3, KTN1, DARS1, RABEP1, MTA3, CHERP, GTF2B, CTCF, CDC40, CHMP5, ELP2, RCOR3, ORC5, EEF1E1, PSMD6, XAB2, WBP11, POLD1, PLEKHM2, COG4, PSMC6, SRCAP, MRPL32, CUL1, MYH9, CHUK, PLCB1, SMARCC1, URI1, CREBBP, PPP1R12A, INTS10, FUS, PSMB7, AIMP1, ACTR5, NFATC2, INTS12, ENTPD1, APP, EIF3L, AP2A1, ATP5PB, TAF5, DPF2, DDX21, RPL18, WTAP, UIMC1, TGFBI, MRPL49, RPS14, TJP1, SRI, MICAL1, PCNT, PIK3R4, RREB1, RPLP2, MRPS17, SNX4, TFRC, CDK2, ETF1, TBK1, VPS11, TDP1, INTS7, RPL23A, SRSF2, DTNBP1, GTF2F2, MAP2K1, GNAI1, YY1, SF3B5, GLB1, HSPD1, TIMM50, ANAPC7, SMARCE1, LENG8, HMGB1, ACAD8, RFC3, MRPS31, PPIL3, LMNB1, POLR1A, KDM1A, INSR, MED19, SETD1A, SRSF11, SERPIND1, MRPL50, UBQLN1, PSMA1, HDAC4, BLOC1S2, TLN1, MDC1, ACTR2, MRPL54, ZMYM3, BAG5, AKAP8L, HNRNPF, MRPS18C, SNF8, TAF1, DAG1, ITGAM, MRPS2, ADAM9, SYF2, RPL22, YES1, RAN, ATP5MG, CKB, RASAL2, COL6A3, KIN, VTI1A, MTA2, DDX46, SMNDC1, CHTF18, DHX38, UPF3B, TOP3A, IKBKE, CUL4B, NDUFS7, MED21, TIMM17B, MKLN1, BRPF1, LIN7C, PPP2R1B, ELP4, NCAPH, COPS5, EED, SRSF6, EIF2S1, CLPP, EP300, INTS6, DPM3, CHMP4C, MRPL38, ECSIT, TIMM44, POLR2I, SOS1, COG5, BRIX1, RPS15A, DNM1L, SUZ12, SFN, PSMA6, SKIC8, ATP5PF, LIG4, PSMG1, RAB9A, EXOSC8, STX3, GLMN, POLR2D, MRPS15, PAPOLA, PPP3CA, COG6, CDYL, TIMM23, PSME2, TXLNA, PSME3, KAT5, SEC13, IQGAP2, DOCK1, INTS3, PFDN4, MFAP1, KIF23, STX12, SMAD2, PSMC4, CD2BP2, MRPS12, USP9X, CBX5, ARPC3, AP1B1, KEAP1, EIF4A3, U2AF2, NCAPD2, SNRPB2, CWC27, ERCC3, MLH1, CBFB, SART1, RPTOR, DHX30, AKAP12, AP1G2, GTF3C1, ITGAV, MRPS18B, SF3B2, RPL8, BCOR, MRPL13, RPN1, NDUFS3, RFC1, RBMX, MED14, COPS7A, CALR, MED16, HMGB2, RPL13, KHDRBS1, PARD3, MAEA, NUCLEOLIN, COPS3, VCL, VPS25, AHNAK, LSM1, RO60, MOCS2, HTRA2, RALY, MAD2L1, RPS2, AP3D1, AP1S1, VDAC1, PBRM1, CAPZA1, FAS, HUS1, CHMP1B, ANAPC2, SERPINA3, COG1, TUBB1, CPSF2, SH3KBP1, DIS3, NAP1L1, CDK1, CS, TRRAP, EZR, TP53BP1, ELP3, EXOSC6, GRB2, MAP2K2, MRPL30, PSMC2, CDK9, DDX41, AHR, BUD31, SPTAN1, ATP5F1A, SMC3, TACC3, POLE4, PTGES3, EXOSC3, SNRPD2, CCNT1, RUVBL1, VAMP2, PDCL, NR3C1, ARID1A, GNB2, LEO1, CTNNA1, POLD3, SMARCA5, ITGB1, MACROH2A2, SNRNP70, PFDN1, WDR83, STAT1, UTRN, POU2F1, MRPL19, TAF6L, RINT1, SAP130, HDAC2, SMC1A, NCOR1, RPS24, MED29, TLE1, FAU, RPL28, SYNCRIP, MRPL23, DAP3, CHRAC1, CAV1, MRPL16, EXOSC10, ITPR1, NCBP1, TAF7, TOE1, MSH6, MRPS28, CD81, GINS4, ARPC5, NXF1, TRIM27, BCAR1, PRKCI, EIF6, ARID4B, THBS1, HNRNPR, SENP3, PRIM2, RBM17, BAZ2A, TAF15, RPLP1, BRD1, CKAP5, SLU7, TOR1B, ZFP91, THBS2, GNB4, SNRNP27, XRCC6, SGCE, PSMD9, COG2, NFKBIE, SAP30, MED30, STON2, PARN, INTS4, TLE3, CDK7, ARHGEF6, NUP107, PRKDC, ARNT, API5, XIAP, SUCLA2, LLGL2, ZRANB2, RPL18A, MED8, COPB2, MAP3K7, LUC7L3, DDOST, ITGB6, C1QBP, LSM4, ACTN1, CSTF2, TUBB, GEMIN2, NUMA1, EIF3B, SKP1, CD9, WDR5, CNKSR1, MEN1, IKBKG, PSMG4, MEMO1, PIK3C2A, RPP30, FKBP8, RBX1, MED6, GEMIN6, MRPL39, PRKAR2A, HCFC1, MED10, DAD1, GTF2F1, DNTTIP2, ELMO1, HNRNPA2B1, TUBA1A, ACTN4, EIF4E, ANAPC5, COPS7B, STX16, HNRNPM, VPS29, MED24, SCYL1, CAPZA2, ORC3, LMNA, IRF3, RB1, IMP4, ABI1, POLR2E, MRPS18A, PRPF6, PPIL1, H2AX, NDUFA6, PPP1R13B, SEPTIN9, RPL4, TOMM40, PARK7, FRG1, CLNS1A, DDX20, NCOA2, LAMC1, SAP18, LAMA5, STT3A, OGT, ITGB8, ERAP1, EHMT1, BCL2L1, PSEN1, LACTB, UPF1, DICER1, REL, MED4, ATP5F1E, NPM1, MRPS35, VPS35, RPS20, MARK2, YWHAH, TOP2B, EIF3E, DNMT1, VPS26B, RPL7A, BCAS2, GTF2E2, ZC3HC1, RPL10, MRPL40, CBX3, SNRPC, GTF2A1, KAT7, CSTF1, CFL1, RPL17, MBD3, RBM25, NUP43, CIB1, CTSG, RBM22, ILF2, MAPK3, ZCCHC8, ELOB, MRPS16, VAV1, EIF3I, RARS1, MRFAP1, MEAF6, SF3B1, PMS2, PPP1R10, SEL1L, PATJ, PIGU, LAMA3, ACTB, RPS12, PIGK, MSH2, PSMB2, SUCLG2, CHD8, PARD6B, NFYC, GTF2H1, RPL36A, BUB3, IK, ZNF207, FYB1, DCP1A, NUP133, MCM7, RUVBL2, RPS7, EIF2S3, MRPL48, CUL7, XRN2, PTBP1, MYL6, SVIL, CDK12, GTF2A2, NUP37, EIF2S2, PSMD13, ORC4, CWC15, TUFM, BCCIP, NCOR2, MRPL21, UBAC1, FIS1, SMARCC2, GSN, SF3B4, SRSF3, PRPF18, PDRG1, YWHAB, CD63, SRSF4, POP4, HUWE1, NOP56, PLCG1, YWHAQ, MRPS26, HNRNPA1, IGFALS, BCL10, ITGA5, KIF4A, BABAM2, PPP4R2, PSMA7, CUL2, SYK, RPS10, RPL30, PSMG2, CTDP1, ITGA11, BAZ1B, MED15, SP1, EDC4, GNPAT, MORF4L1, BRD4, STAT6, PPP1CC, MYL12A, EDC3, RFC4, SNW1, MRPL37, RING1, MRPL18, RHOA, P4HA1, CASP8, MCM5, EGLN1, IMP3, CHD4, VASP, HNRNPK, HDAC3, VAMP7, TRAF6, TRIP4, PEX6, ARPC1B, PPM1G, ITGB3, ASCC3, ATM, TSEN34, SLC25A5, PPP2CA, PHC3, AKAP9, RBM8A, COP1, HPS3, DDX1, VIRMA, NONO, LARS1, CKS1B, RPS26, RPP38, HGS, MED22, MSH3, DHX15, KPNA3, SNRPE, RPL35A, POLR1G, POP7, GPAA1, TWSG1, CDK5, PLCG2, CHMP3, PDXK, THOC2, CTNNAL1, PPIL2, HNRNPA3, SCAF8, CSNK2B, LRP1, ITGA3, RACGAP1, RPL9, WDR82, RPL11, PLXND1, PSMD2, MRPL4, PEX1, SRA1, TSG101, CCNB1, GEMIN8, LDB1, CDC42, BRK1, INTS8, TAF2, TUBG1, ANAPC1, EZH2, EIF3K, PDIA3, YEATS4, EIF3J, LLGL1, EP400, SPEN, THOC7, MPHOSPH8, EFNB1, UBE2I, CRNKL1, RPL5, MRPS5, RPS6, MRPS34, YBX1, LMO7, PRPF19, CD53, KRAS, EPRS1, SCRIB, RAD50, RBM39, SPAG9, TOP1, BLOC1S1, EXOSC2, PRP4K, ADAR, BRMS1L, EXOSC9, PSME1, DDX17, EIF4G2, STAT2, NOLC1, RPS29, VAMP3, AP1S2, TEX10, IQGAP1, MBD1, POLR2A, CASK, KIF11, HNRNPU, HMG20A, KGD4, HSF1, PSMC3, RPS11, MGA, STT3B, PPME1, STAT3, RASA1, DHX9, AIFM1, STX6, WASF2, STX4, POLR1D, RPN2, RPL39, TACC2, RPLP0, CHMP4A, NRP2, PRPF3, PRMT5, RYBP, ALYREF, ATP5PD, GTF2H4, STK39, DHX8, CHMP2A, SSB, CSNK2A1, PRPF4, PAXIP1, TUBGCP2, ASCC1, PPP6C, SF3A2, FARP2, RPL37, TCERG1, GTF3C2, UBE3A, PELP1, RPS27, MCM3, THOC6, TUBA1C, RELB, FHL2, DYSF, TRIM28, EXOSC5, NUDT21, H1-3, RAD21, EIF3A, ATF7IP, PSMD12, NDUFA9, EHMT2, HNRNPC, ELOC, MAP3K5, TOPBP1, SUB1, RPL27, ASAP1, VPS36, RPP25, RPL38, XPO5, ITCH, MED27, HNRNPUL1, AQR, COL1A1, COL18A1, SEPTIN11, NEK9, SCAMP1, HSPA8, MRE11, RPL29, LIN9, MRPS14, RPS8, VTN, MRPL20, NFKB2, CLP1, RICTOR, MRPS23, PLIN3, POLR1B, PRKAA1, HSPA5, ADAM15, ARHGEF1, MRPL17, RAPGEF1, MRPS24, MPP7, NFKB1, STAG2, TBL1XR1, LRPPRC, PCF11, CSTF3, HIRA, RAD9A, CDC37, PNN, MRPL43, RPS5, ACTA2, CDKN1B, SMG1, HTATSF1, RBPJ, LAMA4, TIMM10, RALBP1, PPWD1, LIG3, INPP5K, POLE3, HSPA4, SET, TNC, TSC2, EFTUD2, SNAPIN, PSMA2, AP3M1, MRPL2, CCAR1, RPL14, NAA15, UBA2, EIF3F, GSPT2, NOTCH2, CAND1, BSG, EGFR, POP1, RPS13, SRSF1, APEX1, NCAPD3, XRCC4, GEMIN5, SEPTIN8, IGFBP3, NFKBIB, MATR3, IPO4, MCRS1, MTOR, SKIC3, MRPL24, RPS18, SNRPA, LEMD3, DDX3X, KAT8, UBQLN2, MRPL15, SMAD1, NDUFAF1, CD151, CCNY, TACC1, OS9, MRPL33, CUL5, SCAMP3, PSMD14, TANK, SMARCD1, MTIF2, DDB1, KARS1, GNA11, ZC3H13, SHC1, DDX23, VPS28, ANXA6, GPS2, PARVB, TRIM25, COPS2, SIN3B, VAMP8, FCGR1A, HDAC6, RXRB, NUF2, UBE2V2, TSC1, PXN, ILK, MRPL53, SMAD4, ASF1B, VANGL2, SNAP23, NDUFB6, VPS72, VPS37C, IGF2BP3, TRADD, CTTN, ANAPC4, ARPC4, ERAP2, EPN1, RNF20, TARBP2, NCAPG2, UPF2, ELANE, USP39, STX7, MACROH2A1, COG7, NCBP2, EIF3H, PSMD3, LAMTOR3, SUMO1, RPL37A, PUF60, ERCC4, SMARCD3, MMP9, DNAJC8, SEC61B, EBNA1BP2, SAE1, CREB1, PSMB5, PSMC5, SIN3A, WDR11, GPS1, MED17, RPL36, PPP1CB, GEMIN4, SEPTIN7, SIRT1, PSMD1, PRKCA, LYN, XPA, TAB1, ILF3, E2F4, PGAM5, NMI, ATRX, XRN1, MNAT1, LSM3, RPS3A, PPP2R5A, NCKAP1, SRRM1, MRPL9, EEA1, COIL, HNRNPH1, MRPS30, PPP4C, HSP90AB1, CPSF4, ITGA4, CDC73, ACTR8, PSMB6, LGALS3, EPS15, HNRNPL, CPSF1, ITGA2B, ST13, ASCC2, UFD1, HPS6, CAP1, PDE4D, MED9, TP53, LSM2, UBE2E1, PSMD11, AP3M2, SMARCD2, SPP1, SNX6, UBE2N, TFIP11, MKNK1, SND1, GTF3C3, PTCD3, PSMD8, MRPL41, STK38, DDB2, CASP2, GUCY1B1, MRPS7, CASP10, APPL1, POLR2H, XRCC5, FEN1, IARS1, JAK1, FBL, VBP1, LAMTOR2, ASF1A, MAPKAP1, THOC1, SRRM2, TADA3, DHX16, ATR, MCL1, SF3B3, RPSA, PTK2, PCNA, COPS8, ERBB2, VPS26A, APAF1, TARDBP, RNPS1, ITGA2, DEK, SUPT4H1, MED20, POLR2G, RPS9, U2AF1, NHERF1, TOR1A, XPO1, ZW10, PPP2CB, PRKACA, RPL24, SNRPD1, MRPL14, RBL2, PLCB3, GTF2H3, IKBKB, CHMP6, SMAD3, SUCLG1, GLG1, CLTC, PPP6R1, PRPF40A, P4HB, ZMYM2, MAP2K4, ATP5ME, CACYBP, COG8, PRKACB, MCM4, SMC2, MAPK1, VPS18, MRPL28, RPS16, SNRPD3, SETDB1, RPP40, AP2A2, ITGB2, RPA3, AP1G1, EXOSC7, SNX2, SNUPN, SNCA, PSMB4, ELP1, MED18, F11R, RPL23, CDC27, TBP, AP3S1, RELA, PPIH, TGFB1, U2SURP, NRAS, ITGB5, MLST8, MPDZ, CYFIP1, AKT2, RPA2, MED28, CDH1, LGALS1, RPL7, CD2AP, TRAP1, BACH1, CTR9, ANKRD28, AGPS, DDX6, DDX5, TAF4, CUL4A, H1-10, SUPT6H, PFN1, DAXX, SCAMP2, PSMD7, PPIA, MMP14, CDK4, MECP2, RPL15, RBBP7, PPP2R2A, MED12, TBL3, RPL34, CTBP1, GSK3B, PAF1, RBM15, SSRP1, AKAP1, PSMD10, ZNF217, RPL35, CCN2, EXOSC4, NRP1, RPL6, RNF40, LAMB2, MRPL51, PIGT, YWHAE, RPL19, PIK3CA, FHL3, PPIE, RBBP4, SCYL2, TGM2, TUBGCP3, KDM4A, FADD, PPP2R1A, ZCRB1, CHEK2, CAMLG, SRSF9, SNRPF, DHX35, RPS25, ACTG1, CNN3, SPTLC2, TCOF1, CHD3, RPL26, CWC22, EXOSC1, CCNH, SMU1, BANF1, DYNC1H1, JUND, NCAPG, IFI35, HDAC7, PHC2, COBLL1, MED23, FHL1, CENPB, PABPC1, SUPT5H, SNRNP200, SMARCA1, CPSF6, SYMPK, RANBP9, RPL10A, NFYA, POLR1E, CHMP1A, LSM6, HEXIM1, PML, MRPS6, TERF2, BIRC2, MYCBP, PPP6R2, BAZ1A, SPC25, PRDX1, GTF3C4, STAM2, WIPF1, PFDN2, MRPS11, EMILIN1, CDKN2A, TAF10, ACTG2, ATP5F1D, ARMC8, SF3A3, CTBP2, CDC5L, NFYB, RAF1, MRPS33, RPS21, INTS11, FN1, CORO2A, COPS4, POLR2B, CBL, ORC2, COMMD1, EEF1A1, NHEJ1, RFC5, DDX42, NFRKB, MAGT1, RBM28, MRPS9, FIP1L1, SRSF7, CPSF3, A2M, CHMP2B, G3BP1, MTA1, RAB5A, RPL12, LSM5, MCM6, MCM2, LIG1, BZW1, RPL13A, RAD1, ITGA1, MORF4L2, CRMP1, MED11, CHMP4B, PLAUR, PTK2B, TUBA4A, ATP5PO, PIK3R1, CDC16, SNX1, CBX8, CD47, WDR48, CPSF7, BRCC3, PHF5A, CYCS, SUPT16H, RPS19, ARRB2, LYAR, HSP90AA1, CAPZB, VPS16, CDC23, PRIM1, INTS9, SERPINA5, WAS, ITPR3, GIT1, RPL31, WDR77, KPNA2, RABEP2, SRXN1, PFDN6, PSMC1, CTSA, PARP1, ATP5F1C, RPS15, RPP14, INTS2, INTS5, NUP85, NASP, POLA2, POLR2L, SF3A1, MRPL44, FOXO3, NBN, CASC3, SLC3A2, EIF3G, LAMB1, LAS1L, ARID4A, SMARCB1, GUCY1A1, HAT1, WNK1, TRIM33, MPHOSPH10, EWSR1, PLXNA1, PRMT1, TXNL4A, NEU1, RFC2, ATG16L1, VTI1B, AP1M1, NDC80, CAPRIN1, NUP160, CRK, PRPF31, RCOR1, GNAQ, PIN1, MRPL10, HDAC1, XRCC1, RNF123, PTPN2, MRPL47, TIMP1, NOP58, RANBP1, MRPL27, AURKB, SEH1L, SNRPA1, BRD8, GTF2E1, CLPX, ERCC1, MED25, GTF2I, MRPS21, NCSTN, ITGB4, TAF6, PIGS, MMP2, THOC3, SRPK1, UBE2D3, PRKRIP1, INTS1, GSPT1, EMD, DMAP1, SRSF5
Column: mmc4.xlsx-Transcriptomics-py

Genes (40): PRMT5, COG6, POLD3, CAPZB, HDAC2, ERCC4, COPS3, AP3B1, EEF1E1, MRE11, SUPT16H, ATP5F1A, GTF2H1, PPP2R2A, HNRNPC, SMARCA2, HDAC3, VPS36, XRCC6, GTF2E2, ARID2, DPM2, MRPL12, SKIC3, POLR1G, GNB1, POLE3, ILF3, UBA2, EIF3A, GPATCH1, PPP2CB, DDX41, ASCC3, COG3, SUPT5H, RPA2, GTF2F2, TAB2, GSPT1
Column: mmc4.xlsx-Overlap-px

Genes (44): SAE1, SUPT4H1, MNAT1, CAPZA1, XRCC5, GTF2E1, ETF1, GTF2F1, PPP2R1A, COPS2, SMARCA4, POLR1E, LMNB1, EIF3E, DPM1, RPA3, AP3M2, SSRP1, WDR77, ILF2, DHX35, EIF3D, POLD2, SKIC2, GTF2H4, COG4, EIF3H, HDAC1, COG2, SNF8, POLE4, MAP3K7, ASCC1, AP3M1, TFIP11, MRPL53, RAD50, EIF3L, ERCC3, GNB2, ERCC1, ATP5PO, POLD1, PBRM1
Column: mmc4.xlsx-Overlap-py

Paper: PMC5660600 (part 2 of 2)
